Gene lists read by software from the paper's tables and supplementary files (Rummagene). Names were converted to human gene symbols, whatever the organism studied; row order is not kept.

Genes (20): AKT2 BRD4 CDC42 DDA1 EGFR FLOT1 FOXO6 FZD4 MIF MMP15 MRPL43 NAA10 NACC1 PRPS1 SOX12 STAT3 TEAD2 TFAP4 TFE3 TUSC2
Column: fonc-12-870983.nxml--Target_gene
Caption: associated with herpesvirus infection, melanoma, nasopharyngeal carcinoma (NPC), neuroblastoma, osteosarcoma, and ovarian cancer ( **Table 2**)  The expression profile and biological functions and mechanisms of miR-608MMP-15DDA1FLOT1EGFR, Bcl-xLTFE3NAA10MRPL43TUSC2FOXO6PRPS1Notch1 (Notch2)MIFEGFRBRD4vIL-6, hIL-6AKT2TFAP4TEAD2NACC1CDC42SOX12FZD4STAT3RRM1 and CDARAC2/BCL2L1

Paper: PMC8977622
